Paper: PMC9551408
Gene lists read by software from the paper's tables and supplementary files (Rummagene). Names were converted to human gene symbols, whatever the organism studied; row order is not kept.

Column: mmr-26-05-12859.nxml--Ferroptotic_factor
Caption: have ferroptotic properties and the use of ferroptotic inhibitors can interfere with this process (**Table I**)  Ferroptosis-related factors and possible targetsTFR1NCOA4ACSL4ROSGPX4Nrf2HMOX1HIF-1α
Genes (6): HMOX1 GPX4 ACSL4 TFRC NCOA4 ROS1
